Paper: PMC11551873
Source: Rummagene, which extracts columns of genes from supplementary tables. Genes are given as human symbols even where the study used another organism, and not in the table's order.

Column: mmc2.xls-Supplemental_Data_1-Differentially_expressed_genes_between_men_and_women_EC_-_men_DEG
Genes (555): TPM4 AUTS2 ELL2 DDX27 CDC37 SLC25A25 CDK11B PDLIM1 KDM6B EIF4A2 RNF19A VPS37B TMEM70 VAV3 BMX ITGAV PDE7B IQCN MMRN1 HNRNPC RHEB ATXN7 RELL1 ABL2 FBXW2 BCL6 AGO2 YES1 BAG3 SIK2 FOSL1 TDG BTG1 CALM2 APOLD1 LRCH1 LAMC1 DAPK1 RIGI DLC1 ANXA1 ATP2A2 ESM1 PHF1 GBP1 REL ZNF274 CDK17 ANKRD36 INPP1 RHOJ DDX18 SLC2A3 MFHAS1 ITPRIP FNIP2 NSUN6 CHRM3 BMPER GADD45B ERCC1 HBEGF HNRNPA1 DYNC1I1 PKIG EMP1 ZFY ARAP2 SLC22A23 SLC9A9 RBM47 EXOC6 CLEC1A NANS VAPA DUSP16 CWC25 RBPMS STARD13 SLC7A8 STAT3 HAT1 COPA RIPK1 PDLIM3 TRNT1 SRSF6 PPFIBP1 ARHGDIA MCL1 ATF6 AKAP13 NRIP1 YPEL2 IRF1 CBLB PACSIN2 STEAP1B EIF1 FAM107B SNCAIP CNKSR3 ENTPD4 MB21D2 PSD3 SLC12A2 PLEKHM1 CSGALNACT1 DNAJB1 ARL5B RAPGEF2 IVNS1ABP ASRGL1 NDEL1 ACVR1B FAM107A ZFAND5 PDE4B AGPAT4 STX12 ATF3 SLC30A7 SPSB1 LITAF TFPI DIS3 FUS NASP TNFAIP3 USP16 ARFGAP3 SLC25A44 EVA1C SIK3 HNRNPA3 MDM2 BMPR2 BIRC3 CHSY1 SBNO2 CCNYL1 SMARCA1 PIM3 MARCHF3 ZHX2 PROS1 KDM5D ADGRE5 PLEKHG1 CUX1 HIVEP1 TM4SF1 DAAM1 DUSP6 SAMD4A MRC1 NR6A1 RPL41 PRKCE TOPORS PRKD2 TSTD2 EGR1 CHD1 ACTR3 IER2 SDCBP NFKBID LMCD1 POLR2H FILIP1 HELB TGFBR3 BTAF1 CCN2 MSN EIF4A1 SMAP2 AHI1 GABARAPL1 ARPC2 LRIG3 NFIL3 CNTNAP3 SLC44A5 ETF1 RPS6KA3 MCTP2 FAM53C FOSB NR5A2 CEMIP2 CREB5 UBE2D3 FOS NR4A2 HSPH1 MAP3K14 USP9Y RPL36A UTY SYNJ2 PPIL4 RBM23 RIPOR2 XBP1 MGAT5 TRA2B SGMS2 DDX3X RRBP1 GNAI3 STK38L TUBB6 UBE2W CDKN1A NFKB1 ADAM9 FHIT NXN NABP1 SRSF11 FAM133B CCNT1 EZR FRMD4B TPM3 TNFRSF1A PPARD EDN1 RPS6KA5 APPBP2 RBM39 MID1 SLC20A1 SWAP70 FBXO34 ARHGEF3 BCL2L11 SEMA4A ATP1A1 RALGAPA2 SOCS2 EIF3I ATP2B1 DENND3 HSPA1A GLUD1 RELB PNPLA8 SAT1 RCAN1 DENND4A NECTIN2 NCOA7 SVIL THBD NOCT NCEH1 CCN1 BCR ELF2 CD55 IDS NFATC1 TSHZ2 PTBP1 AKAP12 NAMPT BCL3 FBXO11 RAI14 KLHL29 STOX2 MEDAG ICAM1 CD36 LSG1 CHORDC1 RPS6KA2 RAB11A RELA DPYSL3 CRY1 UAP1 ARID5B RAB5A BMP6 TPT1 NUDT4 FERMT2 NFKBIZ SNX9 BAZ1A ELF1 PER2 ELK3 ARIH1 INSIG1 ZSWIM6 WWTR1 IL6ST JMJD1C SLC4A7 RBM3 UGCG PGK1 EIF4G1 GCH1 FMNL2 IFRD1 LDLR CYTH2 LSAMP MYO1E VMP1 PTGS2 CASKIN2 OSMR GPRC5A RPGR IL4R CXCL2 TSPAN5 ADAMTS4 SOCS3 PLA2G4C PNP CASP4 IL6 LMNA DDX3Y PDE7A LAPTM4B MORF4L2 SHB SON RAP1B TBC1D9 TSC22D2 CCNL1 HSPA8 FSTL1 KLHL5 C1orf21 HSPE1 HSP90AA1 KLF10 EPB41L3 ST3GAL1 TACC1 IRAK3 IQCJ-SCHIP1 GRAMD1A AMD1 VEZT RSRC2 SFSWAP MCTP1 PRKAG2 CCL2 MAN1A1 MCUB GJA1 TSPYL2 DDX21 IFI16 RBM8A YBX3 ELOC TUBB4B USP37 NR4A1 ABCA5 NR4A3 ARID5A WEE1 PTPRE ZNF331 HSPD1 AFF4 SRSF5 MYO15B YWHAZ HAS2 SOD2 SCML1 NFATC2 EGR3 MLF1 SEMA6A GLIS3 RNF122 FOXO1 BACE2 MYADM CSF3 NEDD9 SNRNP70 ZFP36 ERVK3-1 KBTBD2 WNT2B KALRN RALGDS CREM L3MBTL4 F8 RUNX1 SRSF7 TANK SRSF3 SERTAD1 RAB8B MAFF PEAK1 PCDH11Y IER3 CSRNP1 ITGA5 MAT2A CHD2 ARRDC3 DNAJB6 CCNK ETS2 PPFIA1 GPM6A RTF2 FILIP1L ANKRD44 PLSCR1 MIDN UBAP1 BCLAF1 ZNF385D ARL13B FAM241A TIMP1 FLRT2 HNRNPA2B1 MAFK PCF11 NOLC1 PTPN1 SHC1 XRN2 USP6NL CNTNAP3B BACH2 PPP3CA PABPC1 EWSR1 EIF5 EIF4G2 PLCXD3 PLCG2 RPS4Y1 ANKRD17 RRP12 JUND LIMK2 NPIPB5 SPATA6L PLEKHG6 TTN ELOVL5 HNRNPU WARS1 SNTG2 SRSF4 CDC42SE1 BRD2 STK3 CEBPD TC2N SLC7A1 MLKL CSNK1A1 PRR5L CPNE8 ZNF410 PFKFB3 PPP1R10 TLL1 BACH1 HIPK3 PPP1R15B DNMBP CYTH1 ADAMTS9 GTF2B STK24 HAPLN3 HNRNPF TNFRSF10D ENSA SSH1 DOCK5 WTAP ETV3 DAB2 WDR45B SF1 SEMA3D CDC42SE2 PKHD1L1 BMP2K SHISA5 B4GALT1 ADAMTS1 CD44 H3-3B NNMT DDX24 HIPK1 LYN GALNT15 JUNB ATP1B3 NFKB2 LDHA ITPKC SERPINB1 JUN DRC8 SEMA3A PPM1D UBR1 ARHGAP26 TNFAIP1 SFPQ ILF3 POLR2A KLHL18 SF3B1 ZC3HAV1 SERINC5 KLF6 FOSL2 SREK1 TCF4 MAML2 RPL26 NRP2 RFX2 RLIM BIRC2 KLHL2 CSNK1D DNAJA1 MAPKAPK2 PLK3 BIN3 GADD45A

Column: mmc2.xls-Supplemental_Data_2-Differentially_expressed_genes_between_men_and_women_EC_-_women_DEG
Genes (527): ANAPC10 KIF13A DLG2 KLHL24 PSAP RBMS3 COL8A1 FUBP1 RTCA FLNA IRF2BP2 USP45 PDE5A TRIM13 TM9SF2 NTN1 PTEN NUCB2 ITLN1 LMOD1 WDR33 FCHSD2 EDIL3 FYCO1 TTC28 AFAP1L2 ITPRID2 SH3RF2 A2M SENP6 NBEAL1 GASK1B TENT2 CYP4X1 NCKAP5 DHRS3 STRADB CANX MTDH CGNL1 RNASE1 GLG1 PPP2R5A XAF1 TTLL7 RNF170 GATA6 ZNF292 CAVIN1 PTGIS PDK4 EPC1 VWF RBL2 EMP3 TRIM8 KCNMA1 GOLIM4 GBP4 ANTXR1 DSTN GSN RCAN2 HIKESHI MAP3K1 RYR3 EXOC6B NAV2 SEMA3F JAG1 TAOK1 VPS45 MMP28 PIK3R3 GSE1 FBXL5 PSIP1 SEC22A SMAD7 DYNC2LI1 FMNL3 CAV2 EPM2AIP1 RGS5 SLC30A6 ITGB5 SNED1 CDC42EP3 LDB2 WNK1 SOX13 PDZRN3 CTSO HDAC7 MYL9 GARNL3 PLD3 MINDY3 TMT1A HLA-C CAV1 SMAD6 TBCK PPM1L DNM3 ADGRL3 HSP90B1 CAMK2G SMARCE1 DMD COL1A2 CD58 SMAD5 CCSER1 MPZL2 ZNF704 SPIN1 ABCC4 SSBP1 PTPRJ CYBRD1 ZNF680 SPAST NKAIN2 RTN3 C1R FBXL20 HYAL2 PLXND1 KLF3 ZDHHC2 ZNF280D CRYZL1 PIAS2 ITGA8 SLCO2A1 OS9 NALF1 ANO6 SMAD9 TSC22D1 SLC8A1 CASD1 DDX17 GNAQ GABPA BGN ECE1 RBM26 FBLN5 TMEM50A DENND5A EXT1 RAMP2 OXR1 SOX5 ACTB NFE2L1 ALDH1A2 ANO2 LRBA GLS TENT5A PCDH11X MAMLD1 RANBP9 WASL PPP1R14A AIF1L ZBTB7C SGCE ARHGEF2 FBXO9 RYR2 RUSC2 ST6GAL2 SORBS2 ATG12 ZNF148 HLTF LGR4 NAV3 KDM1A CAT DGKE ZNF493 TMPO SULF1 TANC2 ZBTB16 TMEM59 PDK3 DYM DDIT4 CNTN4 KAT2B ROR1 XPO1 PRUNE2 PIP5K1A LNPEP VPS36 EFCAB13 SPPL3 TOP2B ULK4 NUP160 FBLIM1 PIKFYVE TPM1 TGOLN2 TMEM108 GPR173 TRAM1 BNC2 PTPRB EFNA5 SRP72 APC SYNPO GAS6 ZFYVE9 APBB2 PROCR NSD2 OSBPL5 CLEC14A TTC14 FUT8 RRAS THRB SEMA6D SSR3 EPHA4 NR1D2 PLCB4 PKD2 MT-ND4 FZD4 ARAP3 MYEF2 CCAR1 NCALD TMEM245 CD34 NFIX RARB CLSTN1 FXYD6 HEG1 ASXL3 DOP1A UBR2 GPC6 SCN8A ZNF736 PDZRN4 EFCAB14 B3GALNT1 PITPNA CCDC50 LAPTM4A ID3 TRAPPC11 PER3 ITGB4 MEIS1 IFI44L AVL9 MMP16 COP1 DMTF1 ERBB4 ARL17B CPED1 BST2 ALDH3A2 CACNB2 OGA VPS50 PODXL GRIK4 GNAI2 BCAM LTBP3 KANSL1 PUM1 OCIAD1 MECOM GIGYF2 NOVA1 COL3A1 CAPS2 RC3H1 PTPRG MGST2 LIMA1 ZFYVE21 ANKS1B ZNF521 KDM6A NEXN CAPZA2 THSD4 LPP MTR ANKRD36B NTRK3 FLNB HMGN3 OMD GUCY1A1 SGK3 NFU1 ADAMTSL1 GFOD1 C1S PLCB1 ARHGAP10 MET ARL6IP5 DICER1 FRY NUAK1 DTNA RFTN2 ARL17A KLF2 MEIS2 CDC27 ITPR2 HSPB1 PDXDC1 SIRAL2 FBLN2 PBX1 LIFR PREPL AGPS CLU COL4A2 TRPM4 ABR NIBAN1 SOBP ARFIP1 UBE3A FKBP9 PPP6R2 NFIA RUNX1T1 CAVIN2 RBBP4 CALR SYNPO2 MYH11 ADD1 COL5A2 SOX6 RPA1 ENTREP2 ACTA2 TMEM131L FGD5 TAGLN NIPSNAP2 ANGPT1 TMEM47 CDH5 MAP4 JCAD CRTAC1 CTNNB1 CPT1A OGN MMRN2 ARB2A MTX2 PDE3A RNF180 AKAP11 COL15A1 ARHGEF10L FAT4 GIPC2 ZNF721 CPE HSPG2 SH3BP2 PDGFD NPAT ADARB1 FHIP2A COL14A1 ABI3BP FIGN RNF13 ANOS1 MGAT4A DENND5B PSMA6 PRICKLE1 ST8SIA6 NDUFS4 SLC11A2 RSBN1L LNPK SLC44A2 AR TEK TNRC18 PCDH9 ZC3H6 CPAMD8 ARL5A LMO2 CFLAR PARP9 UBE2E1 ATP8A1 CC2D2B SRPX PRDM6 FGF2 LRRK2 MGA WDSUB1 SPOPL PURA LSM14A ARRB1 HMCN1 NHERF2 ITFG1 ITSN2 PLD1 SMARCAD1 SEMA3E ZFX RAB3GAP1 TRIM25 CHURC1 APPL1 ATP10D SERPINE2 TXNIP SVEP1 EEPD1 CYREN PECAM1 ID1 RAB1A UBE2G1 CTCF SCP2 TRPC1 NUCKS1 OSBPL9 ST7 AKAP6 LTBP4 SEC23IP CUL5 LTBP1 TMEM106B FNBP1L NOS1AP SECISBP2L LYST PCDH7 TMEM204 TIMP2 TNRC6A NR3C1 GTF2I INF2 DENND1B ACACB RASSF3 JAM2 NDUFS1 APOL3 ATP5F1C CACNA1C MYLK NPEPPS KCNMB4 DCAF6 NPR1 ELN PCDH17 TGM2 ZDHHC20 AQP1 BRWD1 CALU WWC2 MRTFB ZSWIM5 COL4A5 IFI44 SPARCL1 LIMS2 GPBP1L1 SLIT3 SGCD SPAG16 CDH11 IMMP2L PLVAP CDH23 ALDH2 AAMDC NES PDCD4 NPTN TSC22D3 GPRC5B PRELP ITM2B NLGN1 TASOR2 GIPC1 MLLT10 DENND6A STAMBPL1 ZFR

Column: mmc2.xls-Supplemental_Data_3-Differentially_expressed_genes_between_men_and_women_EC3_-_men_DEG
Genes (632): MYOZ3 SLC25A44 AASS KCNJ2 MID1 PPIL4 TIMP1 LIMK2 HSP90AB1 SNCAIP CPNE8 DELE1 PFDN1 EGR3 NFATC1 TNFRSF10D MINDY4 CASP4 DNAJC18 CNTNAP3B SLC16A3 STOM VCL STEAP1B CCNT1 CHSY1 DDX27 DDX21 SNAP23 CEP83 EIF1 STX5 MYH9 YBX3 PLK3 GCH1 SLC71A1 ACOT9 SLC25A32 FOXC1 SLC2A3 ARID5B UBE2D3 RELL1 COX20 ZNF460 USP9Y IFRD1 FOSB GRAMD1A GADD45B ITPRIP RAB8B RAB11A PELI2 MYADM BCLAF1 ZC3HAV1 FBXO11 ZNF791 EIF4A1 HSPA8 TNFRSF1A AHI1 VGLL4 CNRIP1 PRKAG2 PDLIM1 NOP58 DPYSL3 PLPP3 LMCD1 STING1 EEFSEC WARS1 IL13RA1 ACKR3 BTBD19 MAPRE2 LYRM1 FBXW2 SMIM20 ERCC1 FSTL1 SEH1L FBXO34 KLF10 PGM2L1 KDM6B IVNS1ABP ZNF277 MECP2 CASKIN2 MTRF1L TPT1 ZNF410 YWHAZ FAM241A CYP1B1 RASA1 SNRK ATXN7 FN1 ARHGDIA HIVEP2 ELF1 RNF122 SCML1 LRRC8A NR4A3 FLT1 CAPZA1 HIPK3 FAM107A SERPINB1 GNAL ADIPOR2 RPL21 CTTNBP2NL MAFF WWTR1 ACSL4 PTPN2 PHF1 CELF2 GLIS3 PGK1 BHLHE40 VEGFC NXPE3 SYNJ2 KBTBD2 CDK11B MLKL IL6ST MSN DHX36 KLHL2 GTF2B IRF9 CAP1 DENND4A LAMC1 TBC1D9 SON SERINC5 TRIP10 SLC25A25 TAB3 SNRNP70 NR4A1 RRBP1 TDG MORF4L2 MFHAS1 SFT2D2 ARHGEF3 NR4A2 AGO2 ITGB1 RFK ELF4 CDK11A ACVR1B SAMD4A ATP1A1 FAM133B FRMD4B HBP1 ABHD2 GULP1 WEE1 SRGN ARF3 SHC1 EIF3I EPB41L3 WDR45B ANXA1 MEDAG ITGA5 NFATC2 RPGR STAT3 GNL1 ACTR3 ARPC5L BACE2 GBE1 NCOA7 MAT2A CSNK1D SIK2 SLC20A1 SRSF11 KDM5D PLEKHG1 IL6 NASP PTPN14 SRSF3 RAB27A MAGI1 ATP1B3 H3-3B TACC1 TSC22D2 ETV3 PITRM1 RAP1B CNTNAP3 MEF2C F5 IQCJ-SCHIP1 ATXN2L MCL1 PHF10 JMJD1C TOR3A SGMS2 RBKS AFAP1 SLC25A3 STX12 CUX1 TOM1L2 OSMR NXN SERTAD2 ILF3 TRAF7 RAB5A UBAP1 CSNK1A1 BIN3 SMC5 UAP1 ABCG1 MORF4L1 EOGT PTBP1 TMBIM1 MCTP1 MTUS1 ST3GAL1 PTCHD4 JUNB HNRNPA1 DUSP5 DIAPH1 CLEC1A ADAMTS4 DUSP1 RLIM SFPQ MAN1A1 NFIL3 NUDT4 ELOVL5 NTN4 EXOC6 VPS37B WTAP CHRM3 SLC7A8 KLF6 ETS2 ANKRD17 CPNE1 ADAM9 ETF1 HNRNPF PLS3 NFKBIZ TMX4 STK38L NRIP1 ARID5A MX1 IFNAR1 PER2 CERS5 RALGDS HNRNPU BACH2 WARS2 ASRGL1 BCL6 SVIL BMP6 CADM1 RELB LPCAT3 UBE2W N4BP2L1 EGR1 ESM1 CASP3 HSP90AA1 MDM2 ZNF331 THBS1 TCF4 SAT1 SERPINE1 HNRNPH3 CCL2 EMP2 HIVEP1 SHISA5 ZNF274 ERVK3-1 TOX4 SLC12A2 EFEMP1 CAMK2D PRKAR1A RBPMS ARL5B RANBP3L GOLPH3 PTPRE SREK1 ARFGAP3 TM4SF1 SLC30A7 ATP2B1 TAGLN2 NOCT RABGEF1 HLA-E RPS6KA3 USP16 ZFC3H1 ADAMTS1 HAS2 ATF4 EIF4A2 UBA6 FTH1 IER2 SERTAD1 SOAT1 INSIG1 CTNNA1 RAPGEF2 GJA1 SWAP70 TOR1AIP1 MAFK NRP1 ARRDC3 CDC37 HIP1R PNP PKIG MB21D2 HNRNPA2B1 TNFAIP1 BTAF1 B4GALT1 AP3M2 ABL2 TSPYL2 LDLR GADD45A MAPKAPK2 TJP2 PREX2 ELL2 GAPDH CCNYL1 ATF3 SBNO2 SF3B1 YPEL2 NEDD9 EIF3J HNRNPA3 NUP58 LSAMP ZFP36 LDHA WNT2B SRSF5 CREM RND1 ARL13B ENY2 PLEKHG6 DUSP22 RPS27 SLC4A7 CYSTM1 NANS FAM20A SOD2 TRA2B PPFIA1 RBM23 CSRNP1 TUBB6 NRXN1 SOCS2 HBEGF NFKBID COQ10B YES1 SELENOW SOCS3 EWSR1 FOSL2 RTF2 DNAJB6 IER3 CHD2 RBM39 FOSL1 EIF4G1 SMARCA1 CAPRIN2 FOXO1 PTPN1 SNX9 HSPD1 SH3RF1 PLSCR1 RAB21 AKIRIN1 TENT4A SHB PRKD2 PLA2G6 LPIN2 NT5C2 GPRC5A YME1L1 MAST4 CDC73 IDS RIMKLB UBE2B TM9SF3 BCL2L11 DDX3X CYTH1 AFF4 XRN2 TMEM70 VAPA INSYN2A PRPF40A LRIG1 CD55 EVA1C PFKFB3 SSH1 SNU13 GLUD1 RPS6KA5 UTY RHOJ ICAM1 USP37 CSF3 IL4R HELB DNAJA1 IFI16 PLA2G4A TAF13 DIS3 EMP1 BMX EIF5 SIK3 CCNL1 SKIL PVR LIMCH1 PPP1R10 HRH1 PDLIM3 YTHDF3 ADGRL4 TRA2A REL RILPL2 MTHFD1L BIRC3 MLF1 CDC37L1 MAP3K14 DENND3 BIRC2 CDC42EP4 CEP57L1 CDKN1A BAG3 BCL3 NECTIN2 ZYX PPARD PPM1D FERMT2 SRSF6 SRSF7 CHORDC1 COPA SDCBP HIF1A ELF2 ABLIM3 CDK17 CXCL2 UBR1 RPS11 ADNP2 TCF25 PLEKHM1 NSUN6 SLC39A14 XBP1 STARD13 RRP12 RIN2 PABIR3 IGF2BP2 FILIP1L FNIP2 MON1B JOSD1 DUSP16 MYO1E STK24 BMPR2 PDE4B SRSF4 GABARAPL1 FAM107B STX19 RIPK1 RSRC2 BCR CD59 DNTTIP2 ZNF385A UGCG WLS CHD1 DACH1 HS2ST1 FKBP1A TUBB4B PIM1 ELOC CDC42SE1 L3MBTL4 CNKSR3 PTGS2 LITAF CNOT8 RCAN1 HAT1 SIN3A SF1 TGFBR3 PACSIN2 IRAK3 IFT43 LRIG3 TFPI LMNA MIDN TPM3 HSPA4L NDEL1 CDH13 PLOD2 SNTG2 EIF2S2 PCBP2 ABCA1 DDX3Y UFM1 THBD PCDH11Y RFX2 EML4 SLC17A3 PHLDB1 PISD FLOT1 DDX18 BTG1 HNRNPL ENTPD4 CRY1 POLR2A ARPC2 LOXL2 INPP1 VMP1 FGF18 PPP1R15B STRAP NNMT IRF1 CWC25 DOK5 ARAP2 TRIM38 DDX24 PDE4D PROS1 CALM2 MTCH1 DEK EPAS1 NAMPT SUSD6 TPM4 CEMIP2 USP6NL ITPKC CCN2 HLA-B CCN1 ANKRD36 TSTD2 TCEAL9 ATP2A2

Column: mmc2.xls-Supplemental_Data_4-Differentially_expressed_genes_between_men_and_women_EC3_-_women_DEG
Genes (437): CAVIN2 NUP160 CRYZL1 HIF3A CCAR1 XPO1 NAV2 RUNX1T1 DYM FLNB SPOPL WNK1 TNXB THSD4 TENT5A CEP350 KLHL24 STRN SMIM14 NFIC DPYSL2 HSP90B1 RNASE1 AIDA DENND1B HMCN1 CD47 OGN FUT8 LAPTM4A PLEC DHRS3 AR ARHGEF15 MBNL1 FRA10AC1 RAB1A FNBP1 FBXO9 TMEM245 ZFPM2 LNPEP B2M RBM26 TBCK RASSF3 FXYD6 CYBRD1 ATP8A1 PREPL CCM2 KLF7 SSBP1 PTPN9 ITGB4 SYNPO2 ANO2 BRWD1 KLF2 PLCB4 CALCRL LMO2 RIPOR2 JCAD VPS50 CLU SH3RF2 MIGA1 FBXL7 EFNA5 MAP3K1 ARRB1 FGF2 HEG1 SPARCL1 SMAD6 ERAP2 MMP28 CLNS1A ATP5F1C ASB3 MAMLD1 HSPB1 PTGIS KIAA1671 SSH2 IFI44 RBBP4 ST6GALNAC3 SLMAP ZBTB7C NCOR1 MTERF1 WASL ARL15 RPRD2 ARAP3 BIRC6 GIGYF2 SOX5 HLA-F C1R MTR PUM2 CLDN5 ZBED5 MPZL2 ACTA2 ZBTB20 PIAS2 RNF170 ZBTB46 TNRC6C KLF3 SMAD5 A2M PDE1A TNFSF10 STXBP5 DSTYK GNAI2 WASF2 TMPO ID3 NTN1 CLEC14A JAG1 VPS45 RYR3 KIAA0319L DMTF1 DGKE ACACB NFIA ZNF577 LYPLAL1 HMGCLL1 CCND3 TTC27 MET CASD1 PGGT1B GLG1 PTPRM SLC25A46 COL8A1 CTNNB1 NT5DC1 APOL3 DNAJC10 GRIK4 RFC1 APBB2 PCDH9 FARS2 PRH1 SVEP1 SEMA3F FGD5 LTBP3 SMG7 APC ZNF736 FLOT2 PLCB1 TMSB10 ASPH TNRC6A MINDY3 PLD1 HERC6 PPP2R5A ARL5A SOX13 HSPG2 SEC22A IGF1R KLC1 RBMS3 GTF2I MAP4 EPS15 PLXND1 USP33 ARID4A TMEM140 LIFR LIMS2 ATF7IP HYCC2 SLCO2A1 ATP10D TMEM131L SEMA6D ZC3H6 KDM6A CCDC144A CAVIN1 NUAK1 TTC14 SORBS2 ZDHHC20 IMMP2L PPP4R3B ANKRD36B RTN3 TSC22D3 CDH23 GSN NSUN3 NDUFS1 CACHD1 GIMAP8 LAMA4 CLK4 PARP12 MAX FCHSD2 NKAIN2 STAT1 ZNF91 PDK4 SPTAN1 ABR IFI44L ATXN2 TENT2 ZNF680 GNAQ ARHGAP35 NPAT RAMP2 TBC1D5 GUCY1A1 DNM2 ZNF532 USP45 ZBTB16 TNRC18 IFIH1 AKAP11 LSM14A DENND1A YAF2 OGA HYAL2 ARHGAP29 CYP4X1 TM9SF2 TRIM25 ITSN2 STK39 AFAP1L2 GOLIM4 HERPUD1 FLNA SPIN1 ARL6IP5 PIP5K1A ALDH2 WASHC4 CAV1 AGPS SGK3 ADIRF CPEB2 NPTN EPHA4 PTPRJ FNBP1L ZFYVE9 EXT1 CD34 APP FBXL20 IKBKB LONP2 PITPNA UBR2 AAMDC TRANK1 ATP6V1C1 ITLN1 CHD9 MEIS2 SMARCAD1 PPP6R2 VWF PLD3 ST8SIA6 ACTB GATA6 CANX ZNF678 MGAT4A DOCK9 TTC28 UBE3C NALF1 ITM2B TXNIP ADD1 NPEPPS DCAF6 PSMF1 TRAM1 KANSL1 DDX17 ORC4 LYST EXOC6B MYL9 CACUL1 RFTN2 TOP2B R3HDM1 ARGLU1 MYH11 OXR1 LTC4S PECAM1 ACVR1 GIPC2 KDM1A TEK EPB41L4A TIMP2 OMD SCARB2 ALDH7A1 ITPR2 NR3C1 LRMDA SIL1 MMRN2 KPNA5 IBTK OS9 RSBN1L LDB2 GFOD1 PSIP1 FMNL3 GPBP1L1 COL5A2 ARB2A SGCE RAD23B FUBP1 TCF7L1 DYNC2I1 RGS5 RETREG3 ZFR MTDH STRADB GLS NDUFS4 PTPRG ARL17B ITPRID2 CDC16 PCDH7 GPR173 PBX1 ZSWIM5 TSC2 ARL4A C2CD5 BGN MPHOSPH9 NEK7 MGA PARP9 SLC44A2 FNDC3B ZNF208 FOXP1 DNM3 TRIM56 RBL2 AHNAK PTPRB CPE ELN PTK2 CAV2 MGST2 CFLAR TIMP3 NAV3 FBXO7 CEP192 EMC2 SEPTIN10 FAXDC2 TGFBR2 CTCF FKBP5 CPT1A NHERF2 ZNF609 SULF1 KLHDC10 PDCD4 COL3A1 MESD MLLT10 OSBPL9 ZNF44 EIF4G3 GCFC2 TANC2 MECOM MFSD11 NFIB RANBP9 PDE3A GASK1B SLC35A1 FIGN FRY PRKD3 SNED1 FAM228B DST FBXL5 APPL1 TMTC1 LIMA1 ZFX MTX2 ARFIP1 SLK SH3BP2 ABCC4 KCNMB4
